Source: Rummagene, which extracts columns of genes from supplementary tables. Genes are given as human symbols even where the study used another organism, and not in the table's order.

Genes (22): ACACA, ACLY, ACSL3, ACTB, AGPAT2, APOB, CPT1A, DGAT2, DPP4, FASN, GPAM, HMGCR, IL10, IL1B, LITAF, LPIN1, MTTP, PPARA, PPARG, SCD, SREBF1, SREBF2
Column: v1.xml-Table_2-Primers_a

Paper: PMC13694730
